Paper: PMC12112815
Source: Rummagene, which extracts columns of genes from supplementary tables. Genes are given as human symbols even where the study used another organism, and not in the table's order.

Column: medicina-61-00900.nxml-Table_1-Gene; medicina-61-00900.nxml-Table_4-Gene
Genes (5): HAND2, PITX2, PRRX1, TBX5, ZFHX3
